Paper: PMC12299016
Gene lists read by software from the paper's tables and supplementary files (Rummagene). Names were converted to human gene symbols, whatever the organism studied; row order is not kept.

Column: metabolites-15-00479.nxml-Table_3-Gene
Genes (22): ALOX15, CYBB, PON2, NOX4, GPX4, NOX1, PON1, NOS1, PTGS2, GPX2, CYBA, GSTT1, CAT, PON3, GPX1, SOD1, SOD2, CYP1A1, NOS2, NOS3, SOD3, PPARG
